Gene lists read by software from the paper's tables and supplementary files (Rummagene). Names were converted to human gene symbols, whatever the organism studied; row order is not kept.

Genes (29): DDB1, DNMT1, CBX1, NCOA5, RIT1, ZBTB4, EP300, SMARCD3, SETD1A, EP400, TRIM28, RAI1, TAF6, BRPF1, MTA2, ATN1, ZMYND8, GATAD2B, BBX, PARP1, BCOR, FTO, SMARCC2, DHX30, BAZ1B, EID2, ENY2, HMGB2, HCFC1
Column: 12891_2023_Article_6490.nxml--id
Caption: expressed genes (DEGs), a protein–protein interaction (PPI) network was constructed using Cytoscape software (Fig. **2**)  | Functional roles of 10 hub genes with degree ≥ 10EP300DNMT1TRIM28SETD1ADDB1MTA2EP400PARP1BAZ1BCBX1

Genes (10): EP300, BAZ1B, EP400, CBX1, DDB1, TRIM28, MTA2, SETD1A, DNMT1, PARP1
Column: 12891_2023_Article_6490.nxml--Gene_symbol

Paper: PMC10186804
